Gene lists read by software from the paper's tables and supplementary files (Rummagene). Names were converted to human gene symbols, whatever the organism studied; row order is not kept.

Genes (812): FBXO17, FSIP2, FTO, PPP1R3E, OBSCN, SMTNL2, SCAMP2, SPATA9, VPS18, RARS1, SH2B2, DMWD, CYP2D6, SSR3, XBP1, MORN3, NPHP1, DONSON, FAM181A, SNAPC4, CIB2, FGF8, CERCAM, GLI4, MAP3K15, FOXN3, AP3M2, ARHGAP28, TLN2, MAP3K12, RDH10, DALRD3, ARCN1, CCDC159, LUC7L, ACSS3, PWWP2B, CCDC181, EBF1, FRY, H2AC8, ERRFI1, CBX8, GTPBP6, SHISA7, TMEM94, OSTC, MMD, HAS2, YPEL4, APOBEC3C, PTGIS, LRRC10B, ABITRAM, TMEM87A, CFAP410, SLC60A2, SCG5, SDCBP, AFAP1, VSTM2B, SLC35C1, IFITM10, CYB5A, SLC25A42, JDP2, TPM2, CARD19, UBE2Q2, CNPY4, IKBIP, C8orf44-SGK3, NKD2, POLR3D, ZFP37, MON1A, ZNF576, RPL28, FCHSD2, PPP1R16B, TAB2, LRRC59, SAC3D1, NRBP2, POU3F1, PYCR1, PRICKLE1, C5orf24, LSS, TNFAIP3, NIBAN2, PILRB, C11orf24, CAPN5, TUBB6, DHRSX, PRICKLE4, DNAH1, GEM, ZNF302, TMEM80, DEF6, WDR36, PIAS2, ADAMTS10, COXFA4L2, ISLR2, MSI2, CACNG8, CYP11A1, NELFCD, UBP1, UNC80, IFT56, AMOTL1, NUP62CL, CPLX3, CROT, ELK3, NLGN2, DYNC1H1, NPEPL1, ABT1, MAPKBP1, GIPR, ZNF106, PFN1, LTO1, CHAC1, WBP1, PHKA2, F11R, C1orf159, NR2F6, NHSL1, TBC1D10C, PPP1R26, ADAM19, TDRD3, ZNF711, MZF1, CACNB1, LIME1, LRRTM4, ETS1, MUTYH, AKIRIN1, PPP6R2, THEM4, OAF, BDH2, PPP1R3B, NGFR, CFAP44, GAS7, FSCN2, NOMO2, NAV2, CDH24, CBY1, GPC2, PUSL1, ADRA2C, SLC35A4, GRIN2A, ENTREP3, AMY2B, PPP1R9A, DUSP26, CEP83, SORBS1, B9D1, CNTN2, SCFD2, SIRT3, RTL5, OCEL1, LRCH4, IDI2, SZT2, VOPP1, YKT6, C3orf62, FXYD7, SLC18B1, CFAP298, CDKN1C, ODAD4, STX1A, ZNF668, MGAT5B, CATSPERH, KITLG, WDR19, ZC3HAV1L, WDR27, ZNF706, PLXNA4, PLAT, NPIPA3, EHD4, CDK10, PHF21B, STC2, FBXO36, SUDS3, ENKUR, AMD1, TUBB, SSR4, ECE1, TOP2B, SRRM4, RNF150, SDHAF1, MT-CO2, HOXC6, CLDN6, ENO3, CNTN1, ARHGDIA, PLPP7, VCAN, DCTPP1, LBH, ZNF205, RAB12, HMGCLL1, INPP5F, ECSIT, ALG3, SLC45A3, VAT1, PIP5KL1, MMP14, PTF1A, IQANK1, CYB5R3, WDR47, LRRC61, TEKT2, NTRK2, LRCH1, GATAD2B, RPGRIP1L, PPP5C, SERTAD3, PIGW, RIMS3, ATP8A1, JPT1, CCDC157, ETF1, GOLGA8B, PPM1F, MRPS25, UBL5, TMEM167A, MUL1, CNTN3, SEC61A1, TVP23A, GGA2, LENG8, PNO1, SMARCD3, PEMT, CREBZF, AHCY, SRRM2, BTBD19, PCDHB5, WWTR1, AKAP8L, C11orf96, TLN1, B4GALT7, RAPGEFL1, STAM, PMP22, FBF1, CHN2, LMCD1, SH2B1, ARHGAP42, ZNF446, POLR1F, PITPNB, IFT25, C20orf96, POSTN, VAMP8, TMEM91, VPS9D1, LZTS1, SLC43A3, PLOD3, SEMA7A, FUOM, EFEMP2, GUCA1A, MT-ND2, PABPN1, LIMK1, CCDC142, IFT74, SYT2, TTLL3, PJVK, ARMH1, GUCY1A1, CYP27A1, TANC1, ZFP36L2, HS3ST3B1, PABIR2, PRRT2, SLC61A1, TUG1, DTX3, GNB4, FRZB, PEX16, PLEKHG1, DUSP9, C9orf72, PKMYT1, NABP2, ZNF574, GNG11, NUP42, RAP1GAP, IFT46, DUSP7, SAT2, VASP, LRRC71, LIMS1, TRIB3, TUBG1, TMEM255A, EMC9, NUDT8, CDH1, QSOX1, IQCK, DPYSL4, CCDC148, QTGAL, LMLN, RGS10, SNAI2, NME9, TUBGCP6, MIEF1, PRKCB, FLNC, PLCD1, FAM193B, BMP4, RHOG, HIGD1A, NDUFAF6, CNIH1, DPF3, GFPT2, ACTN1, CORO7, NPR3, CPZ, EPHB1, ASTN2, KDM4B, MATCAP1, G3BP2, WIPF3, ZNF766, GCC1, HDAC10, TARBP1, STK36, EZH1, PTOV1, SERPINB9, PRRT4, PDIA2, SRM, DHX32, FAM227B, PHF10, CISD3, HAP1, USP43, MKRN3, CHP1, NPTX1, RAB23, RBM23, BRD3OS, INAFM2, C21orf58, TSPAN5, C11orf68, ZCCHC24, KIF3C, MAMDC4, PIN1, TNK1, ERAP1, CDC42EP1, VTI1B, IRX2, EXOSC5, TBC1D8, NEURL2, TNRC6C, SEMA6D, GSDMB, ZC3H12B, AGA, CDH3, BBS1, HINT1, SIKE1, SRPRB, PRSS33, KRABD5, KIAA0753, NUMBL, NANS, SPATA6, MAB21L2, IRF2BP2, C5AR1, RPRM, HLA-C, AMH, GREM2, DNAI1, ACLY, ISG15, SOCS2, NR3C1, ZC3HAV1, H2BC18, EARS2, SPTBN2, EBF3, SYNGAP1, RBM20, KATNIP, HYLS1, CBLB, SOX15, PER3, CBFB, LPCAT4, TRIP10, WNT7A, TMEM234, RCBTB2, DACT3, BICD2, GRIK1, MROH8, STIM2, ZDHHC22, KCNK3, DYNLL1, FMNL2, WIPF1, THSD7A, ZSWIM3, PRPH, POU4F1, RBM6, PLA2G4B, B4GALNT1, TRIM22, IL18BP, SUMO1, GTF2H1, NPIPA1, MPIG6B, SESTD1, MGAT5, PRDM4, BRF2, COL4A1, TDRP, MLH3, HAUS2, FABP7, BTBD9, PPIL3, C19orf12, KCNRG, JUN, NDUFAF1, GK, UPF3A, CUEDC1, TSPAN15, ANO8, POMGNT1, DCDC1, ANKRD26, PLCH1, MVB12B, INTS5, GDPD2, C11orf71, SMIM43, BFAR, DDX17, BCL3, OPCML, HUNK, ZNF713, SLC25A20, IZUMO4, SCCPDH, H2BC5, MYRF, TSHZ3, TOX2, WDR6, FST, ECHDC3, IDH1, VIRMA, PLXDC2, CEP70, TMEM67, FRA10AC1, L3MBTL1, HSF2, R3HDM4, IFT140, VCL, SPIN2B, SEC22B, NBPF14, LYPD3, ADAM12, CCDC191, PIEZO2, XKR8, FHL3, MTHFR, WFS1, POMT1, TRIM21, SNRNP70, HLA-DPB1, NRP1, CD74, ZMYND11, ASAP2, PMAIP1, LARGE2, CTU2, KLF6, MOV10, DCUN1D5, CFAP36, CIAO3, AP3S2, TSLIG3A, COL23A1, PSMF1, ARRB1, CENPS-CORT, SEC31B, MYO5C, CLHC1, RND2, LIAT1, CCDC33, PCDHB6, SACS, TBL2, VARS2, KAT2A, TTC32, NEBL, DCAF8, CAPRIN2, DUSP28, SIRT5, ULBP3, DCDC2B, RPL39L, AQP3, HSD17B2, ATPSCKMT, ZNF462, NDUFB4, FGD5, ZFP2, GALNS, KCTD17, S100A10, PRKN, GRB2, CALD1, ASCC2, TH, DENND1A, PDRG1, MMGT1, IDUA, KLHL18, PNPLA2, CCDC74B, CEP112, TLR9, COX6B2, HIVEP1, CALCOCO1, HTR1B, VEGFC, FAIM2, DZANK1, ZDHHC7, PML, ANKRD10, SLC1A5, TEX9, FAM228A, LAMC1, MGAT1, ZBTB2, CSNK1E, CEBPB, HLA-B, TNKS, TCF25, TICAM2, IGSF3, SPPL2B, HDC, C5orf22, ETV4, TTC14, FOXN4, RAD9A, CFAP91, PDLIM1, RTN2, PLCXD1, CCS, WSB1, C1QL1, CCDC80, SYBU, SASH1, DDX59, OSGEP, IFT43, TP53TG5, NIPSNAP3B, WRNIP1, AKT2, TGFB1, CHKA, ATF1, FAM204A, RALA, SLC38A6, ASXL1, ZNF432, FITM2, RAB10, EPHB4, PAG1, NMT1, IQCC, BRICD5, GNG4, NEK4, KIRREL3, TUBB3, NXT1, PXMP4, LAMA4, EFCAB7, FBXL12, LRRC55, CDHR3, PLXNB1, PTN, NENF, CTSO, ZPR1, SYT17, TMEM39A, GSTM2, TMOD1, UHMK1, ZNF514, KLHL3, PHOX2B, BAIAP2L2, TAF9, WDR90, ZNF704, DCC, LOXL2, PYROXD2, CCND3, CHKB, ITM2A, PAGR1, CHD3, SMTN, ROBO2, RAC3, SLC12A4, SNAI1, IQCE, MAP1LC3C, TTC21A, LYSMD1, PLK2, VPS4B, MEAF6, IFT81, MTG1, PRIMPOL, JMJD7-PLA2G4B, PIPOX, KDM7A, H1-4, YRDC, INKA1, B4GALT5, GNB3, FLII, IGFBP2, EIF2S1, ODAD2, BBIP1, BMP1, SVIP, SHLD2, SMS, ZNF786, SYCE2, IQGAP1, QDPR, ALG11, CYP4V2, PAQR6, ID4, AKAP12, ZNF862, KATNAL2, SCNN1D, TIGD2, ARHGEF6, PDCD4, DMPK, ZNF813, CCDC57, PNKP, CXCL12, NTN5, GLB1L2, NUMA1, PDGFD, PYGL, SPMIP4, TSNAXIP1, OXR1, ZMAT1, CACYBP, WDR31, INO80B, DDX49, NAA16, LAYN, MINDY4, SHB, IFT172, NUDT7, CDK9, HAS3, ANXA9, CENPW, PID1, IGF1R, DUT, SIX4, ASIC3, SRD5A3, DNAAF4, ALDH1L2, C1GALT1C1, RABL2B, EDIL3, IMMP1L, ABTB1, RNASEH2C, RTL8A, PHF20, SEC31A, FASTK, FKBP7, NDFIP2, CHST8, RNF24
Column: 41467_2020_19264_MOESM6_ESM.xlsx-Fig_S7F-GeneName

Genes (303): ZBED5, LPAR2, MED13L, MAGI3, CIART, P2RX4, POLL, TAS2R20, H1-2, H2BC18, SDF2L1, ETHE1, H1-4, DUSP1, CDK17, DYRK1A, YTHDC1, GKAP1, METTL26, UBALD2, SFSWAP, SAP30, TAS2R31, TUSC3, CCDC171, CEP57L1, ZNF564, PRPF40B, FBXO3, GLIPR1, NR4A1, H3C4, CEP70, DMTF1, ATF2, CD9, GORAB, UNKL, SMNDC1, TMEM260, JUND, KIAA1328, AIG1, SWI5, CRADD, H2AJ, GABPA, TTC33, NFYB, DIPK2A, USP43, CCDC81, CFI, ARMCX5, H1-3, UBR5, MED30, RCOR1, CREBRF, LRRC49, UHRF2, GPCPD1, PRPSAP1, H3-3B, METTL22, H2AC6, CNNM4, PIPOX, LMAN1, RAP1B, APOLD1, KLHL24, COQ8A, PCCA, TEF, RNF34, EPS8, MTFP1, MBNL2, RPL22L1, RPS29, LETMD1, EIF4B, SLC25A36, RASSF4, ANKRD13A, LCA5, FBXO7, RICTOR, HBP1, POLR1H, URI1, ZFAND1, H2AC8, RCCD1, PBLD, ATF7-NPFF, PIBF1, GPR63, RFTN1, UGT8, H2BC8, VEZT, DUSP10, CASP9, DHRS3, TTC19, ARL6IP1, CREBZF, CNTLN, OS9, SLC44A4, BCLAF1, SP3, CCDC34, DDAH1, LGR5, KCTD3, UMAD1, H2AC7, H2BC6, TRMT11, H2BC5, TRIT1, MMP19, MAP3K4, YPEL2, MTMR11, H2BC7, NELFCD, HNRNPLL, H4C9, BET1, HNRNPC, YOD1, TMCC3, ZNF442, DNAH14, HNRNPDL, ZDHHC17, HSD17B7, STK38L, ATF7, DDX47, XKR6, RWDD3, STK11IP, RBP5, CXXC5, RCN2, RCOR3, JUN, SKIL, MBIP, SPATS2, BTN2A2, ASGR1, UCKL1, SUMO2, SMN1, TMEM161B, NELFA, RP9, ZNF532, PTAR1, ARMCX4, USF2, ATXN7, AGA, MRPL43, KLHL17, DBP, MYL6, ZSCAN12, MYL6B, YAF2, H2BC26, PRP4K, TTC14, ALG10, FAM133B, PIM1, PHC1, NUDT4, EMD, ARRDC3, H3-3A, SPICE1, THOC1, CLCN2, DAZAP1, DESI2, METTL3, TRIM41, OSGIN2, PFDN5, FOXP1, IDH3B, H2AC25, ANKRD37, RBM39, REV1, LRP6, FOXO3, TRPM4, FAXDC2, MRRF, TLCD4-RWDD3, CNOT2, PNISR, POLR2H, HNRNPH1, ZBTB10, ATOSB, H3C10, TMEM9, TECR, BBS9, TIPARP, CFL2, H2BC11, FCGRT, TBL1XR1, CCDC59, DERL3, CDC42SE2, CCDC12, CCNL1, UBE2E2, CHIC1, CIRBP, DDX59, C12orf76, SPIN4, MXD3, NR1D2, ZNF709, METTL17, H2BC4, ZNF678, YTHDC2, CUL4B, MCL1, HELB, ZNF844, H4C5, ZNF433, PHF21A, RNF217, RFX3, PHF3, EMC9, PNP, ZNF326, SLC41A3, PRPF38B, RIMKLB, STARD4, PPIG, PER1, HES1, ZNF227, DIS3L2, COMMD10, RAB5B, MNMIP1, MCU, AK3, IER5L, ANG, RSRC2, TSPAN9, ENSA, EXOC4, SLC24A5, BHLHE40, CDC73, ZNF44, FBXL17, PCIF1, AMFR, FAM216A, MDFIC, SUPT20H, H2BC21, PLXNC1, CLDN4, CACNB3, CDH24, CGGBP1, CCN1, PSMC1, ZNF609, XPO7, CTDSPL2, INSIG1, LUC7L2, ABTB1, FMR1, PAN3, MLF2, RBCK1, ZNF586
Column: 41467_2020_19264_MOESM6_ESM.xlsx-Fig_S8B-Unnamed_0; 41467_2020_19264_MOESM6_ESM.xlsx-Fig_S8B-Ensemble_ID

Genes (310): MYL6, MT-CO2, CNTLN, ZNF586, H3C4, CD9, SLC44A4, TEF, CDC42SE2, SMNDC1, CRADD, H2AC25, FCGRT, CCNL1, JUND, EMC9, HELB, ZNF532, ASGR1, EMD, INSIG1, SAP30, MRRF, USP43, CFI, TTC33, EIF4B, TTC14, ARRDC3, ANKRD13A, PRPF38B, ANKRD37, ATF7, HNRNPH1, SUMO2, DDX47, SLC41A3, ARMCX4, CFL2, LUC7L2, MXD3, UNKL, AGA, H3-3A, ARL6IP1, RFX3, RAP1B, YTHDC2, CCDC59, H2BC11, ARMCX5, CCDC171, TMCC3, SPICE1, PBLD, ALG10, RCN2, RASSF4, PAN3, RBM39, NELFCD, H2BC21, SUPT20H, SPATS2, UMAD1, LCA5, ETHE1, H3-3B, SLC24A5, P2RX4, FAM133B, ZBED5, H2AC6, CDC73, MBIP, H2AC7, OS9, RPL22L1, CLCN2, FBXO7, ZNF44, ZNF227, MNMIP1, COMMD10, UBR5, METTL26, NELFA, EPS8, PER1, MDFIC, MCU, YOD1, RBP5, TRIT1, CCN1, COQ8A, URI1, KLHL24, DIS3L2, H2AC8, ZBTB10, CUL4B, HBP1, HNRNPDL, SMN1, HSD17B7, CIART, TRMT11, ATOSB, PRP4K, TUSC3, CACNB3, TSPAN9, AK3, BET1, CHIC1, RBCK1, CDH24, FOXO3, PLXNC1, THOC1, STK11IP, PTAR1, KIAA1328, OSGIN2, RNF217, PNISR, RAB5B, LGR5, TRIM41, KCTD3, ANG, BCLAF1, HNRNPC, CNOT2, DBP, RWDD3, MTMR11, KLHL17, PIPOX, DERL3, CCDC34, ENSA, MED30, UBE2E2, SFSWAP, SLC25A36, ZFAND1, ATF2, REV1, H1-3, ZNF433, CREBZF, DDX59, CTDSPL2, RCOR3, YTHDC1, FMR1, RCOR1, METTL17, AMFR, GPCPD1, FOXP1, FBXL17, CDK17, NR1D2, MMP19, PHF3, NR4A1, PSMC1, YPEL2, LMAN1, LPAR2, SWI5, ZNF844, CCDC81, RFLNA, MT-ATP6, BHLHE40, GORAB, MED13L, USF2, ZSCAN12, ZNF564, UCKL1, NFYB, PCIF1, XKR6, LRP6, GLIPR1, MBNL2, MT-ND3, BBS9, PHC1, CASP9, DESI2, DMTF1, RNF34, MT-CO1, VEZT, EXOC4, ZNF609, GABPA, DDAH1, ZNF442, DHRS3, POLL, CREBRF, H4C9, UHRF2, JUN, H2AJ, ZDHHC17, TTC19, UGT8, HES1, DUSP10, RP9, ZNF326, TLCD4-RWDD3, POLR2H, ABTB1, H1-4, RSRC2, PRPSAP1, TIPARP, MCL1, SP3, MAP3K4, CEP70, C12orf76, CLDN4, SDF2L1, PNP, CNNM4, PIBF1, DNAH14, PIM1, APOLD1, RFTN1, CCDC12, FAM216A, TMEM161B, ZNF709, DIPK2A, MLF2, PFDN5, FAXDC2, XPO7, MT-ATP8, ASB3, BTN2A2, UBALD2, STK38L, RICTOR, CGGBP1, SPIN4, TMEM9, DYRK1A, MT-ND4L, LETMD1, LRRC49, RCCD1, TAS2R20, H1-2, IDH3B, PHF21A, CEP57L1, HNRNPLL, NUDT4, MRPL43, PRPF40B, TECR, MAGI3, CIRBP, H4C5, TMEM260, TRPM4, MT-ND4, ZNF678, CXXC5, H2BC18, PCCA, POLR1H, AIG1, STARD4, METTL22, DUSP1, MTFP1, ATXN7, H2BC26, DAZAP1, MT-CYB, GKAP1, MYL6B, METTL3, SKIL, IER5L, TAS2R31, H3C10, GPR75-ASB3, PPIG, RPS29, YAF2, RIMKLB, FBXO3, GPR63, H2BC5, MT-CO3, TBL1XR1
Column: 41467_2020_19264_MOESM6_ESM.xlsx-Fig_S8B-geneSymbol

Paper: PMC7608683 (part 3 of 3)
